Gene lists read by software from the paper's tables and supplementary files (Rummagene). Names were converted to human gene symbols, whatever the organism studied; row order is not kept.

Genes (23): MKI67, CLDN18, GHRL, S100B, KIT, DEFA5, CDH1, SOX2, TUBB3, SLC15A1, SATB2, PECAM1, MUC5B, CHGA, SYN1, F3, CHAT, ATP4B, NOS1, SI, NES, MUC6, CA1
Column: 41551_2026_1688_MOESM1_ESM.pdf-1-Antigen

Paper: PMC13672046
